Paper: PMC4950521
Source: Rummagene, which extracts columns of genes from supplementary tables. Genes are given as human symbols even where the study used another organism, and not in the table's order.

Column: v1.xml-Table_1-Gene_symbol
Genes (31): COL10A1, CHAD, COL2A1, COL6A1, ADAM8, IL1RN, CCND1, CCNB1, FGF2, COL9A2, NOTCH1, ITGB5, DNMT3A, CD44, ADAM9, IGFBP3, TIMP4, CSF1, DOCK10, INSR, ADAMTS4, ACAN, PTH1R, TLR3, HMMR, MMP1, MMP13, IL6, COMP, CXCL8, CXCL12

Column: v1.xml-Table_1-Gene_symbol_1
Genes (32): PLAT, COL2A1, IGFBP2, CD83, THBS1, MMP3, MMP1, CXCL2, PPARG, IGFBP3, IL16, IGFBP4, PLAU, GPC4, CXCL8, FGF2, PDGFRA, SOCS1, S100B, NOTCH1, IL1A, IL1RN, SOD3, HAPLN1, S100A1, IGFBP7, SOD2, NID1, DNMT3A, COL5A3, PRG4, ACAN
